Paper: PMC12784687
Source: Rummagene, which extracts columns of genes from supplementary tables. Genes are given as human symbols even where the study used another organism, and not in the table's order.

Column: animals-16-00012.nxml-Table_6-Item
Genes (5): SREBF1, CD36, SREBF2, DGAT1, DGAT2
